Gene lists read by software from the paper's tables and supplementary files (Rummagene). Names were converted to human gene symbols, whatever the organism studied; row order is not kept.

Genes (29): KITLG CCL4 IFNG NGF IL17A CCL7 VEGFA IL6 LTA MIF IL9 IL2 IL1B CXCL10 CCL2 IL7 IL10 CCL5 TNF IL4 CSF1 HGF IL5 IL13 IL18 CXCL9 TNFSF10 CCL3 FGF2
Column: medi-105-e51310-s001.xlsx-Table_S1-Unnamed_2

Genes (76): CX3CL1 ARTN FGF21 ADA TNFSF14 IL5 DNER IFNG CDCP1 CD5 KITLG IL2 TGFA IL1A FGF23 EIF4EBP1 STAMBP IL10 CCL25 TNF IL4 CCL2 IL12B NGF IL33 FLT3LG LIF GDNF IL6 IL22RA1 IL13 MMP1 FGF19 CCL3 CCL20 CXCL5 AXIN1 VEGFA CXCL11 OSM IL17A CCL4 TNFSF11 IL18 CXCL6 LTA MMP10 CXCL9 CCL23 SLAMF1 CXCL10 CCL19 IL17C HGF TSLP IL24 IL2RB TNFRSF11B S100A12 TNFSF10 IL20RA CXCL1 CSF1 FGF5 SULT1A1 TNFSF12 CCL28 CD6 TNFRSF9 IL10RB CD40LG CASP8 IL20 IL7 CCL7 CD274
Column: medi-105-e51310-s002.xlsx-Table_S2-Unnamed_2

Genes (81): CDCP1 CCL20 IL13 IL6 IL12B IL33 TNFSF11 FGF2 MMP1 KITLG TNF MMP10 IL18 CCL7 TSLP EIF4EBP1 S100A12 LIF TNFRSF9 IL17C CCL19 CCL28 IL5 FGF5 CCL23 IL10RB IL20RA CD5 CCL4 IL24 CSF1 CX3CL1 SULT1A1 FLT3LG FGF21 TNFSF14 IL22RA1 IL1B CXCL10 IL17A IL2RB IL1A IFNG TNFSF10 TNFSF12 CXCL5 VEGFA ARTN OSM ADA CXCL1 IL9 CD40LG CD274 CCL2 IL7 CXCL6 LTA TGFA CCL25 CD6 AXIN1 NGF TNFRSF11B STAMBP DNER CCL3 CASP8 IL20 FGF23 SLAMF1 IL4 CCL5 FGF19 HGF CXCL11 MIF IL2 CXCL9 IL10 GDNF
Column: medi-105-e51310-s004.xlsx-Table_S4-Supplementary_Table_4_Discovery_of_positive_MR_analysis_results; medi-105-e51310-s008.xlsx-Table_S8-Supplementary_Table_8_Replication_of_positive_MR_analysis_results

Paper: PMC13727187
